Paper: PMC10982986
Source: Rummagene, which extracts columns of genes from supplementary tables. Genes are given as human symbols even where the study used another organism, and not in the table's order.

Column: BLOODA_ADV-2023-011734-mmc1.xlsx-Mtor-dependent-mTOR-regulated_proteins_from_Philippe_et_al_2020_Dataset_S3
Genes (206): ACTG1, AHCY, ALG8, AP2A1, AP2B1, ARPC3, ATF4, ATP1A3, ATP5F1E, ATP5MC2, ATP6V1F, BTF3, CCNG1, CCT2, CLPTM1, CNIH1, COX4I1, COX7A2L, CREG1, CRTAP, CSDE1, CSTB, CTSD, DDOST, DHX37, DNAJA2, EEF1A1, EEF1A2, EEF1B2, EEF1D, EEF1G, EEF2, EIF2A, EIF2S3, EIF3E, EIF3F, EIF3H, EIF3L, EIF4A2, EIF4B, ERGIC3, ERP44, FASN, FOXK1, GAA, GABARAP, GAPDH, GLUL, GNG5, GPI, GPS1, H2AC11, H2AC15, H4C2, HEXA, HM13, HNRNPA1, HNRNPDL, HSDL2, HSPA8, IFT52, IGFBP2, INTS13, IPO5, IPO7, KARS1, KDELR1, KDELR2, LDHB, MAN2B1, MAPK3, MED15, NAA10, NACA, NAP1L1, NCLN, NFU1, NID1, NOB1, NOP53, NSA2, NT5DC1, NT5DC2, NUCB1, NUP210, OLA1, P3H1, P4HB, PABPC1, PABPC4, PCBD1, PCBP2, PCLAF, PFDN4, PFDN5, PGM1, PLBD2, POLR1D, PRPS2, RABGGTB, RACK1, RIOK3, RPL10, RPL10A, RPL11, RPL12, RPL13, RPL13A, RPL14, RPL15, RPL18, RPL18A, RPL19, RPL21, RPL22, RPL22L1, RPL23, RPL23A, RPL24, RPL26, RPL27, RPL27A, RPL28, RPL29, RPL3, RPL30, RPL31, RPL32, RPL34, RPL35, RPL35A, RPL36, RPL37, RPL37A, RPL38, RPL39, RPL4, RPL41, RPL5, RPL6, RPL7, RPL7A, RPL8, RPL9, RPLP0, RPLP1, RPLP2, RPS10, RPS11, RPS12, RPS13, RPS14, RPS15, RPS15A, RPS16, RPS18, RPS19, RPS2, RPS20, RPS21, RPS23, RPS24, RPS25, RPS26, RPS27, RPS27A, RPS28, RPS29, RPS3, RPS3A, RPS4X, RPS5, RPS6, RPS7, RPS8, RPS9, RPSA, RWDD1, SCCPDH, SLC19A1, SLC25A3, SLC25A5, SLC7A5, SNRPD2, SORT1, SRP72, SSR3, SSR4, ST13, TBCA, TKT, TMA7, TMEM256, TMEM258, TMSB10, TOMM20, TPT1, TUBB2B, TWF1, UBA52, UQCRB, VDAC1, VIM, WDFY1, YBX1, YBX3
